Source: Rummagene, which extracts columns of genes from supplementary tables. Genes are given as human symbols even where the study used another organism, and not in the table's order.

Genes (8): ANKRD26, COL1A1, FAM234A, HBB, HLA-C, OTOR, PDZRN4, TTLL11
Column: fgene-10-00334.nxml--Gene

Paper: PMC6497788
